Paper: PMC12955045
Gene lists read by software from the paper's tables and supplementary files (Rummagene). Names were converted to human gene symbols, whatever the organism studied; row order is not kept.

Column: 12879_2026_12748_MOESM2_ESM.xls-Sheet1-Table_S1_Data_used_in_the_MR_analysis_to_assess_the_causal_effects_of_plasma_proteins_on_sepsis_risk_in_Decode_dataset
Genes (470): DCX, STAT6, EVL, CD36, CD55, GOLM1, SMPDL3A, FUT8, TLR1, CFHR1, CD5L, ALCAM, CBL, MRC2, PTN, GSTM4, TESC, FCN2, SDSL, GSTZ1, ERAP1, RNASE3, NPTXR, MAPK9, PDE5A, S100A6, CRLF1, GKN2, LRP10, BTNL8, PGP, PSG4, HTRA1, PPID, NUCB1, PSG9, DPEP1, NRP1, BTC, LGMN, LRP8, ENPP2, IGSF8, LRP11, AZGP1, CPXM1, GREM1, CCL25, AMD1, C6, UNC5B, SAA2, RAB6B, C9, HAVCR2, ARSB, TPSB2, MTHFS, SERPINB4, IDUA, ATP6V0A1, DLK1, ERAP2, BST1, MRS2, UCMA, COMP, SOD3, VWA2, ALK, SIRPB1, CTSE, LRRC4C, ENTPD1, CLIC5, GLIPR2, MYOC, ITIH3, FSTL1, SMAP1, FCER2, SPON2, FCRL4, PPIL1, FIS1, MATN4, UNC5C, PYY, MFNG, KLRB1, CMBL, TNFRSF19, MDGA2, FJX1, OLFM1, HABP4, RSPO4, IGFALS, LRIG1, BDH2, TPP1, CRNN, FAHD1, SAT2, SMOC1, ASIP, MATN3, IGLL1, NEO1, MAPK1, MGP, DNER, PRSS3, CRP, OPCML, NPTX1, TLR3, S100A16, SVEP1, FSTL4, CCL17, SLC35A2, NFASC, PARK7, ARL3, RPIA, PCDH9, PDGFRA, HIBCH, TIMP1, PTPRJ, ENO2, DHX58, EDAR, MCF2L, MMP19, THBS4, GMPR, CD59, NTNG1, CBLN4, GPNMB, PDCD5, GLRX2, PDK1, REG4, FAIM, OAF, ART4, SMPD1, S100A7, BCAM, SERPINA5, FCRL3, FGL1, SIRPA, ICAM4, PILRA, MANEA, LBP, IFNA1, ACYP2, NOTUM, GP5, NMT2, TNFRSF21, EBI3, SH3BGRL3, IGSF3, CNTN2, SEZ6L, GATM, RGMB, PPA1, LRPAP1, BOLA1, PDE4A, FLRT2, ATXN3, DPP7, GSTM3, APOL3, ARF4, SSPN, SDF2, REG3G, TFF2, SMOC2, PDIA5, EGFR, MFAP4, TCL1A, EPHB2, NIT2, ACADM, PEAR1, ADH5, MXRA7, CD7, GNPTG, TGM3, SFRP4, ISOC1, SCG3, SECTM1, MFAP2, PPIC, FETUB, TREM2, CLMP, CD68, TBCE, AIF1L, PTGFRN, PHPT1, CD80, CRHBP, PCSK7, TFF3, PENK, ECI2, ISLR2, RFK, KYNU, CD14, MBL2, TNFRSF11B, CYTL1, FUT5, CHKB, TWSG1, NPPB, OLFM2, CD109, CPB2, MIA, RARRES2, QDPR, DDOST, CSF2RB, S100A12, A2ML1, PKP2, CALCB, RET, VWC2, ADH7, PTK7, NPR2, CFHR4, NEU1, CCN6, LYVE1, LY75, TNF, NID2, EGLN1, RETN, TEC, CHL1, ATL2, TPST2, PXDN, ELMO1, FMOD, ZNF592, MANBA, FAM3D, CDON, RAB31, ROR2, FOLR3, EPHA4, CELA2A, QSOX2, MTHFSD, SRA1, ACE, PLEK, OSMR, PYGL, PIP, NCAM2, GPX7, CD46, CCDC80, OCA2, RSPO3, IDI2, PSG3, FGR, CPN2, THSD1, TNFAIP3, FCN1, GRN, RSPO1, ITIH5, SLIT2, BOC, APLP2, C1QL1, UGDH, LSAMP, CNDP1, C5, VEGFA, WFDC1, NDRG3, GFRAL, C7, ESAM, VNN2, NT5C, TYRO3, EPHB1, CXCL16, DAPK2, LRP4, APMAP, PGM2, QPCTL, NAAA, AMBP, SPARCL1, GBP1, ADH6, LECT2, MFGE8, ACP5, LRIG3, DPEP2, NPS, SNX1, DKK3, FAM3B, SIRPG, EFEMP1, HBZ, MMAB, NCAN, HHIP, CD8A, LIF, NTM, PLCG2, HGFAC, NELL1, TNFSF12, CAPG, PPT1, NCAM1, CLSTN2, FOLR2, BPI, PIANP, RGMA, HDHD2, ENPP7, CPNE1, NEGR1, SUPT20H, NHEJ1, ISG15, CEL, PDGFD, TNFRSF8, PPIE, ROBO2, COCH, SPINT2, GRHPR, CBR1, COLEC12, PSAP, EDIL3, FCRLB, GPC5, CD177, HRG, FSTL3, LIPN, TES, POMGNT2, HEBP1, LEAP2, C1QC, POFUT3, ADGRE2, PTPRU, NAGK, SPINK5, NCF4, HGD, FKBP7, PLTP, ENPP5, PLA2R1, PGLYRP1, THBS3, LY9, KLK4, GGH, ATL1, C1QTNF5, ECM1, GLCE, GNMT, PLOD3, NT5M, ASAH2, NET1, TPST1, CRTAM, NAGPA, CLEC11A, PTGR1, SCARF1, INHBC, CDCP1, NLGN1, RALB, PSG5, SPOCK3, ROBO1, VWA1, ANXA11, ENAH, CBLN1, MATN2, SAR1A, MDGA1, THBS2, CD48, IGF1, TFF1, MAX, FABP2, DECR1, STAT3, REG1B, PCSK9, HAGH, NPTX2, GP1BA, FN1, ADH1A, FLRT3, FCRL1, EGF, MAGI2, RBM17, NCKAP1, SBDS, DSC2, CD72, PCSK1, PSG7, CNTFR, NDST1, CRHR2, TNFSF14, PDXK, ROR1, BMPER, UST, NUDT9, SHBG, DKK1, ANKRD42
